Paper: PMC10776601 (part 34 of 47)
Source: Rummagene, which extracts columns of genes from supplementary tables. Genes are given as human symbols even where the study used another organism, and not in the table's order.

Column: 41598_2024_51427_MOESM2_ESM.xlsx-16_shMfn1_TMZ_Jensen_Enrichr-Unnamed_10
Caption: DMSO and shMfn1 TMZ cells, respectively, detected in three replicates per condition (Supplementary Dataset **S1**)  Supplementary Dataset S1
Genes (520): AACS, ABI1, ACLY, ACOT1, ACOT7, ACTG1, ACTG2, ACTL6A, ACTN1, ACTN4, ACTR2, ACTR3, ADAMTS1, ADRM1, ADSL, AGRN, AGT, AHCY, AHCYL2, AHNAK, AHSA1, AK2, AKR1B1, AKR1B10, ALB, ALDOA, AMPD2, ANGPT2, ANP32A, ANXA1, ANXA2, ANXA5, ANXA6, AP1B1, AP2A1, AP2A2, AP2S1, APEH, APEX1, APLP2, APOD, APOE, APP, APRT, ARF1, ARHGAP1, ARHGDIA, ARL3, ARPC1A, ARPC2, ASL, ASNS, ATP1A1, ATP5MF, ATP5PO, ATP6V1B2, ATP6V1C1, ATXN10, B2M, BAG6, BAX, BIN1, BMP1, BROX, BUB3, BZW2, CA6, CADM1, CALU, CAND1, CANT1, CANX, CAPG, CAPRIN1, CAPZA1, CAPZB, CASP3, CASP8, CBR1, CBR3, CBX1, CBX3, CCL5, CCT2, CCT3, CCT8, CD44, CD81, CD9, CDH2, CDK2, CFL1, CFL2, CKAP5, CKB, CLIC1, CLIC4, CLSTN1, CLTB, CLTC, CNN3, CNTFR, COL5A1, COPA, COPB1, COPS5, COPS6, COPZ1, CORO1C, CP, CPE, CRIP2, CRK, CSAD, CSF1, CTNNA1, CTNNB1, CTSB, CTSZ, CTTN, CUL1, CUL4B, CXCL1, CYB5A, CYCS, CYFIP1, DAG1, DBI, DBNL, DCTN1, DCTN2, DCTN3, DCXR, DDX1, DDX39A, DDX5, DDX6, DHX9, DNM1, DPYSL3, DUSP3, DYNC1H1, DYNC1LI1, DYNLL2, ECI1, ECM1, EEF1A2, EEF1E1, EEF2, EHD3, EIF2S1, EIF3F, EIF3G, EIF3I, EIF3L, EIF3M, EIF4A1, EIF4E, EIF5B, ENG, ENO1, ENO2, ERC1, ESD, ETF1, ETFA, ETFB, EZR, FABP5, FAH, FASN, FAT1, FBLN1, FDPS, FH, FKBP4, FLII, FLNA, FLNB, FN1, FUCA1, FUS, GAA, GDI1, GDI2, GLO1, GLRX3, GM2A, GMFB, GNAI2, GNAS, GNB1, GNPDA1, GNS, GOT1, GOT2, GPC1, GPD1L, GPI, GPNMB, GPS1, GRB2, GRN, GSN, GSR, GSTM2, GSTO1, GSTP1, GUSB, H3-3A, H4C1, HDAC2, HEXB, HGS, HIBADH, HK1, HK2, HMGB1, HMGB2, HMOX1, HNRNPF, HNRNPH1, HNRNPK, HNRNPU, HSD17B4, HSP90AA1, HSP90AB1, HSPA1L, HSPA2, HSPA4, HSPA8, HSPD1, HSPE1, HSPG2, HSPH1, HYAL1, IDH1, IFI30, IFNAR2, IGF2R, IGFBP4, IGFBP7, IMPDH2, IPO5, IQGAP1, ITGB1, KHSRP, KIF5B, KLC1, KPNA3, KPNB1, KRT76, L1CAM, LAMA4, LAMA5, LAMB1, LAMB2, LAMP1, LAMP2, LASP1, LCP1, LDLR, LGALS1, LGALS3, LIF, LIPA, LMNB1, LPP, LXN, MAP1B, MAP2K1, MAP4, MAPK1, MAPRE1, MARCKSL1, MAT2A, MCAM, MCM3, MCM4, MCM5, MCM6, MCM7, MDH1, MDH2, MET, MGAT5, MLANA, MOB1A, MPI, MSN, MVP, MYH10, MYH9, NAA15, NAA25, NCKAP1, NDRG1, NEU1, NIF3L1, NME1, NONO, NPEPPS, NPLOC4, NPM1, NUCB1, NUCLEOLIN, NUDC, NUDT21, NUDT5, OAT, OTUB1, P4HB, PABPC1, PAFAH1B1, PARK7, PCNA, PDCD6IP, PDIA6, PDLIM5, PEBP1, PEPD, PFAS, PGK2, PHGDH, PICALM, PKLR, PKM, PLAU, PLEC, PLOD2, PLTP, PMEL, PNP, POSTN, PPA1, PPIA, PPIH, PPP1R7, PPP2R1A, PPP3CA, PPT1, PRDX1, PRDX5, PRDX6, PRELP, PREP, PRKAR1A, PRKCSH, PRKG1, PROCR, PROS1, PRPF19, PRSS1, PSMA1, PSMA3, PSMA4, PSMB6, PSMB7, PSMC6, PSMD11, PSMD12, PSMD14, PSMD4, PSMD7, PTGES3, PTPN11, PURA, PURB, PYGB, QSOX1, RAB11B, RAB1A, RAB5C, RAB7A, RAC1, RAD23B, RAN, RANBP1, RAP2B, RBBP4, RBBP7, RBM8A, RCC2, RCN1, RDX, RHOA, RNH1, ROCK2, RPL10, RPL10A, RPL3, RPL30, RPL34, RPL5, RPLP0, RPLP1, RPS11, RPS14, RPS17, RPS19, RPS6, RPS9, RPSA, RRM2, RSU1, RTN3, RTN4, RUVBL1, RUVBL2, S100A10, SAE1, SCP2, SCRN1, SDC4, SDCBP, SDF4, SDHA, SELENBP1, SERPINE2, SERPINH1, SET, SF3A1, SF3B2, SF3B3, SFN, SFPQ, SGTA, SH3GL1, SHMT1, SHMT2, SKP1, SLC3A2, SNCA, SND1, SNF8, SNRPA, SNRPD2, SNRPD3, SNRPE, SNRPN, SNX1, SNX12, SNX2, SNX5, SOD1, SORT1, SPARC, SPTAN1, SPTBN1, SPTBN4, SRI, SRM, SRRM1, SRRT, SRSF1, ST13, ST3GAL1, STUB1, STX12, STX7, SUGT1, SYNGR1, SYNPO, TALDO1, TBCA, TBCD, TCEA1, TCN2, TCP1, TF, TFG, TFRC, THBS1, THOP1, TIMP1, TIMP2, TKT, TLN1, TLN2, TMOD3, TMPO, TPI1, TPM1, TPT1, TRAPPC3, TRIM28, TRNT1, TWF1, TWF2, TXN, TXNDC9, TXNL1, TYRP1, U2AF2, UBA1, UBAP2L, UBE2D3, UBE2N, UBE2V1, UBE2V2, UCHL1, USP5, VAPA, VCL, VCP, VDAC1, VPS28, VPS29, VPS35, VPS4A, WASF2, WBP2, WDR1, XPO1, XRCC5, YBX1, YKT6, YWHAB, YWHAZ, ZYX

Column: 41598_2024_51427_MOESM2_ESM.xlsx-16_shMfn1_TMZ_Jensen_Enrichr-Unnamed_11
Caption: DMSO and shMfn1 TMZ cells, respectively, detected in three replicates per condition (Supplementary Dataset **S1**)  Supplementary Dataset S1
Genes (507): AAK1, ABI1, ACO1, ACTG1, ACTG2, ACTL6A, ACTN1, ACTN4, ADH5, ADSL, AGRN, AGT, AHCY, AHCYL2, AHNAK, AK2, AKR1A1, AKR1B1, ALB, ANGPT2, ANP32A, ANXA1, ANXA2, ANXA5, ANXA6, AP2A1, AP2B1, AP2M1, APEH, APEX1, APLP2, APOE, APP, APRT, ARF1, ARHGAP1, ARHGDIA, ARL3, ARPC1A, ARPC1B, ARPC3, ARSB, ASL, ATP1B3, ATP5MF, ATP5PO, ATP6AP1, ATP6V0D1, ATP6V1H, B2M, BAX, BMP1, BUB3, BZW2, C1QBP, CADM1, CALR, CALU, CANX, CAPZA1, CAPZA2, CASP3, CASP8, CBX1, CBX3, CCL5, CD44, CD81, CD9, CDC37, CDH2, CDK2, CDV3, CFL1, CKAP5, CKM, CLIC1, CLIC4, CLSTN1, CLTB, CLTC, CNN3, CNTFR, COL5A1, COPA, COPB1, COPG2, COPS5, COX6B1, CPE, CREG1, CRMP1, CSE1L, CSF1, CTNNA1, CTNNB1, CTPS1, CTSZ, CTTN, CXCL1, CXCL10, CYCS, DAG1, DBI, DCT, DCTN1, DCTN2, DCTN3, DCXR, DDX1, DDX5, DHX9, DLD, DNAJA2, DNM1, DNM1L, DNM2, DPP7, DPYSL2, DUSP3, DYNC1H1, DYNLL2, DYNLRB1, ECI1, ECM1, EEF1A1, EEF1A2, EEF2, EHD4, EIF2S1, EIF3A, EIF3D, EIF3F, EIF3G, EIF3H, EIF3I, EIF4A1, EIF4B, EIF4E, ELAVL1, ENG, ENO1, ENO2, ENO3, EOGT, EPDR1, EPHX1, ERAP1, ERP29, ESD, ETFA, ETFB, EWSR1, EZR, FBLN1, FBXO2, FKBP1A, FLII, FLNA, FLNB, FN1, FUCA1, FUS, GAA, GALC, GAPDH, GBP2, GDI1, GLB1, GLO1, GM2A, GMPS, GNAS, GNB1, GNPDA2, GNS, GOT1, GOT2, GPC1, GPD1, GPI, GPNMB, GPS1, GRB2, GSN, GSR, GSS, GSTM1, GSTO1, GSTP1, GUSB, H3-3A, H4C1, HARS2, HDAC2, HDGF, HEXA, HEXB, HGS, HK1, HK2, HMCN1, HMGB1, HMGB2, HMOX1, HNRNPA1, HNRNPH1, HNRNPK, HNRNPR, HNRNPU, HPRT1, HSD17B4, HSP90AA1, HSP90AB1, HSP90B1, HSPA1A, HSPA4, HSPD1, HSPE1, HSPG2, HYOU1, IDE, IDH1, IDH2, IFI30, IGF2R, ILF3, IPO5, IQGAP1, ITPA, KARS1, KHSRP, KLC1, KPNA4, KRT7, L1CAM, LAMB1, LAMB2, LAMC1, LAMP1, LAMP2, LAP3, LCP1, LDHA, LDLR, LGALS1, LGALS3, LIF, LMNA, LMNB1, LPP, LRRFIP1, LTA4H, LXN, MANBA, MAP1B, MAPK1, MAPK3, MAPRE1, MASP1, MAT2B, MCM2, MCM3, MCM4, MCM5, MCM6, MCM7, MDH1, MDH2, MET, MFGE8, MIF, MPI, MSN, MVP, MYH9, NAA15, NAA25, NAGLU, NAMPT, NCALD, NCKAP1, NMT1, NONO, NPC2, NPM1, NQO2, NRCAM, NRDC, NRP2, NUCB1, NUDC, NUDT5, OAT, OLA1, P4HB, PABPC1, PAFAH1B1, PAICS, PARK7, PCBP2, PCNA, PDCD6, PDCD6IP, PDLIM5, PEBP1, PEPD, PFAS, PFKM, PGAM1, PGD, PGK1, PGLS, PGP, PHGDH, PIN1, PKLR, PLAU, PLEC, PLOD1, PLOD2, PLOD3, PLTP, PMM2, POSTN, PPA1, PPIB, PPP1R7, PPP2R1A, PPP2R2A, PPT1, PRDX1, PRDX6, PRELP, PREP, PRKAR1A, PRKCSH, PRKG1, PRMT1, PROCR, PROS1, PRPF19, PRSS1, PSAP, PSAT1, PSMA1, PSMA4, PSMA6, PSMA7, PSMB2, PSMC3, PSMC4, PSMC5, PSMD11, PSMD12, PSMD13, PSMD14, PTBP1, PTGES3, PTPN11, PTS, PURA, PYGB, PYGM, RAB5C, RAB7A, RAC1, RAN, RANGAP1, RBBP4, RBBP7, RBM8A, RCC2, RDX, RHOA, RNH1, RPL10, RPL11, RPL12, RPL18, RPL23, RPL26, RPL3, RPL34, RPL35A, RPL5, RPL6, RPLP0, RPLP1, RPS11, RPS13, RPS17, RPS20, RPS27A, RPS5, RPS6, RRM2, RTN4, RUVBL1, RUVBL2, SCP2, SCPEP1, SDC4, SDCBP, SDF4, SDHA, SERPINB6, SERPINE2, SF3B1, SF3B3, SFN, SGSH, SGTA, SHMT1, SHMT2, SIL1, SIRPA, SKP1, SLC25A4, SLC3A2, SND1, SNF8, SNRPA, SNRPD2, SNRPD3, SNRPE, SNX3, SNX5, SOD1, SOD2, SOD3, SORBS1, SORT1, SPARC, SPARCL1, SPP1, SPTBN1, SPTBN4, SRI, SRM, SRRM1, SRRT, SRSF1, SSRP1, ST13, ST3GAL1, STIP1, STRAP, STRN3, STUB1, SYNGR1, SYNPO, TALDO1, TBCA, TCEA1, TCP1, TES, TF, TFRC, THBS1, TIMP1, TINAGL1, TLN1, TMOD3, TPI1, TPM1, TPM3, TPP1, TPT1, TRNT1, TUBA4A, TWF1, TWF2, TXN, TXNDC9, TXNL1, TXNRD1, TYRP1, U2AF2, UBA1, UBE2D3, UBE2L3, UBE2N, UBE2V1, UBE2V2, UCHL1, UCHL5, UGP2, USP5, VAPA, VCL, VCP, VDAC1, VIM, VPS26A, VPS26B, VPS35, VPS4A, WASF2, WBP2, WDR1, XPNPEP1, XRCC5, YKT6, YWHAB, YWHAZ, ZYX

Column: 41598_2024_51427_MOESM2_ESM.xlsx-16_shMfn1_TMZ_Jensen_Enrichr-Unnamed_12
Caption: DMSO and shMfn1 TMZ cells, respectively, detected in three replicates per condition (Supplementary Dataset **S1**)  Supplementary Dataset S1
Genes (469): AAK1, ACO1, ACOT1, ACTG1, ACTG2, ACTL6A, ACTN1, ACTN4, ACTR1B, ADH7, ADRM1, AGRN, AHCY, AHSA1, AK2, AK3, AKR1A1, AKR1B1, AKR1B10, ALB, ALDOC, ANGPTL2, ANP32A, ANXA2, ANXA4, ANXA5, ANXA6, AP1B1, AP2A1, AP2A2, AP2B1, AP2M1, AP2S1, APEH, APEX1, APOE, APRT, ARF1, ARHGAP1, ARHGDIA, ARL3, ARPC1A, ARPC1B, ARPC3, ARPC4, ASS1, ATIC, ATP1A1, ATP5MF, ATP5PO, ATP6AP1, ATP6V0D1, ATP6V1B2, ATP6V1E1, B2M, BIN1, BUB3, BZW2, C1QBP, CA6, CADM1, CALD1, CALR, CANX, CAPG, CAPN2, CAPRIN1, CASP3, CASP8, CBX1, CCL5, CCT8, CD44, CD81, CD9, CDH2, CDK2, CFL1, CIAPIN1, CKAP5, CKM, CLIC4, CLSTN1, CLTB, CLTC, CNDP2, CNN2, COPA, COPB1, COPG1, COPG2, COPS2, CORO1C, COTL1, CP, CPE, CRK, CSAD, CSF1, CSTB, CTNNB1, CTPS1, CTSB, CTSD, CTSZ, CUL1, CXCL1, CYB5R3, CYCS, CYFIP1, DAG1, DBI, DCPS, DCTN1, DCTN3, DCXR, DDX1, DDX39B, DHX9, DKK3, DLD, DNAJB11, DNM1, DNM2, DPYSL3, DSTN, DYNLL1, ECI1, ECM1, EEF1A2, EEF2, EHD1, EHD3, EIF3A, EIF3E, EIF3G, EIF3H, EIF4G1, EIF6, ELAVL1, ENG, ENO1, ENO2, ENO3, EPHX1, EPN2, ERAP1, ERC1, ESD, ETFB, EZR, FAT1, FBLN1, FBLN5, FBXO2, FKBP1A, FKBP4, FLII, FLNA, FLNC, FN1, FUS, GAA, GANAB, GAPDH, GGH, GLG1, GLO1, GNAI2, GNAS, GNB1, GNS, GOT2, GPD1, GPNMB, GRN, GSR, GSS, GSTM2, GSTO1, GSTP1, GUSB, H3-3A, H4C1, HADH, HARS2, HDAC2, HEXA, HEXB, HK1, HK2, HMCN1, HMGB1, HMGB2, HNRNPA1, HNRNPAB, HNRNPF, HNRNPH1, HNRNPL, HNRNPR, HNRNPU, HPRT1, HSP90AB1, HSPA2, HSPA4, HSPD1, HSPE1, HSPG2, HYOU1, IDE, IDH1, IDH2, IFI30, IGF2R, IGFBP4, ILF2, IMPA1, IQGAP1, KCTD12, KIF5B, KLC1, KPNA2, KRT7, L1CAM, LAMA4, LAMC1, LAMP1, LAMP2, LAP3, LASP1, LDLR, LGALS1, LGALS3, LIF, LIPA, LMNA, LMNB1, LPP, LTA4H, MAGOH, MAN2B1, MAP4, MAPK1, MAPK3, MAPRE1, MASP1, MCAM, MCM2, MCM3, MCM4, MCM5, MCM6, MCM7, MDH1, MDH2, ME1, MFGE8, MGAT5, MIF, MLANA, MPI, MRI1, MSN, MYH10, MYH9, NAA15, NAGA, NAMPT, NAPG, NCALD, NCKAP1, NDRG1, NES, NIT2, NME1, NMT1, NONO, NRCAM, NRP2, NUCB1, NUCLEOLIN, OLA1, OTUB1, OXCT1, P4HB, PABPC1, PARK7, PDCD6, PDIA6, PEBP1, PEPD, PFKL, PFKM, PGAM1, PGD, PGK1, PGLS, PGM1, PITPNA, PKLR, PLAA, PLAU, PLEC, PLOD1, PLOD2, PLOD3, PLS3, PLTP, PMEL, PMM2, POSTN, PPA1, PPIA, PPIH, PPP1CA, PPP1R7, PPP2R2A, PPP3CA, PPT1, PRDX5, PRELP, PREP, PRKCSH, PRMT1, PROS1, PRPF19, PSMA1, PSMA2, PSMA3, PSMA7, PSMB4, PSMC1, PSMC4, PSMC6, PSMD13, PSMD14, PSMD2, PSMD6, PSMD9, PTGES3, PTPN11, PTS, PYGM, RAB11B, RAB1A, RAB1B, RAB7A, RAN, RANGAP1, RAP2B, RBBP4, RBBP7, RBM8A, RCC2, RDX, RHOA, RPL10, RPL10A, RPL11, RPL12, RPL23, RPL3, RPL30, RPL34, RPL36A, RPL5, RPL6, RPL7, RPLP0, RPS13, RPS16, RPS2, RPS3, RPS4X, RPS8, RPS9, RPSA, RTN4, RUVBL1, SDC4, SDF4, SDHA, SERPINB6, SERPINE2, SERPINF1, SERPINH1, SET, SF3B1, SF3B3, SFN, SHMT1, SHMT2, SIL1, SIRPA, SLC25A4, SLC3A2, SNCA, SNF8, SNRPA, SNRPA1, SNRPD2, SNRPD3, SNRPN, SNX12, SNX3, SNX5, SOD1, SOD2, SOD3, SORBS1, SORD, SORT1, SPARC, SPP1, SPTAN1, SRI, SRRM1, SRRT, SRSF1, SSBP1, SSRP1, ST13, ST3GAL1, STRN3, STUB1, STX7, SYNGR1, SYNPO, TBCA, TBCD, TCP1, TES, TF, TFG, TFRC, THBS1, THOP1, TMPO, TNPO1, TPD52L2, TPM1, TPM3, TPM4, TPP2, TPT1, TRIM28, TRNT1, TWF1, TWF2, TXN, TXNDC9, TXNL1, TYRP1, UBE2D3, UBE2L3, UCHL3, UGP2, VAPA, VCL, VDAC1, VIM, VPS26A, VPS26B, VPS4A, XPO1, XRCC5, YBX1, YWHAB, YWHAZ

Column: 41598_2024_51427_MOESM2_ESM.xlsx-16_shMfn1_TMZ_Jensen_Enrichr-Unnamed_13
Caption: DMSO and shMfn1 TMZ cells, respectively, detected in three replicates per condition (Supplementary Dataset **S1**)  Supplementary Dataset S1
Genes (427): AACS, ACO1, ACP1, ACTG1, ACTG2, ACTL6A, ACTN1, ADH7, ADRM1, ADSL, AEBP1, AGRN, AGT, AK2, AK3, AKR1A1, AKR1B1, ALB, ANXA2, ANXA5, ANXA6, AP1B1, AP1G1, AP2A1, AP2A2, AP2M1, APEH, APEX1, APLP2, APOE, APRT, ARF1, ARHGAP1, ARL3, ARPC1A, ASNS, ATP1A1, ATP6AP2, ATP6V0D1, ATP6V1D, ATP6V1E1, B2M, BAG6, BIN1, BTD, BUB3, BZW1, BZW2, C1QBP, CA6, CACYBP, CADM1, CALR, CAPN2, CAPRIN1, CASP3, CASP8, CBX1, CCT7, CD44, CD81, CD9, CDC42, CFL1, CIAPIN1, CKAP5, CLIC4, CLSTN1, CLTB, CLTC, CNDP2, CNPY2, COL1A1, COPE, COPG1, COPS3, COPS7A, COPZ1, CORO1C, CPE, CRK, CSAD, CSF1, CSRP1, CST3, CTNNA1, CTNNB1, CTPS1, CTSB, CTSD, CTSZ, CTTN, CUL1, CUL4A, CUL4B, CXCL1, CYB5R3, CYFIP1, DAG1, DBI, DCPS, DCTN1, DCTN3, DCXR, DDX1, DLD, DNM1, DNM1L, DNM2, DSTN, DYNLRB1, ECI1, EEF1A1, EEF1A2, EEF2, EFTUD2, EIF2S1, EIF3A, EIF3B, EIF3F, EIF3H, EIF4E, EIF4G1, ELAVL1, ENAH, ENG, ENO1, ENO2, ENO3, EPN2, ERC1, ESD, ETFA, EWSR1, EZR, FASN, FBLN1, FBLN5, FKBP1A, FKBP4, FLII, FLNA, FLNB, FLNC, FN1, FUS, G3BP1, GAA, GALK1, GAPDH, GART, GDI2, GGH, GLO1, GM2A, GNAI2, GNAS, GNS, GOT2, GPC1, GPD1L, GRB2, GSPT1, GSR, GSS, GSTO1, GSTP1, GUSB, H3-3A, HEXA, HEXB, HGS, HK1, HK2, HMCN1, HMGB1, HMGB2, HNRNPA2B1, HNRNPAB, HNRNPH1, HNRNPR, HNRNPU, HPRT1, HSD17B4, HSP90AB1, HSP90B1, HSPA1A, HSPA2, HSPA4, HSPD1, HSPE1, HSPG2, HYAL1, IDE, IDH1, IDH2, IFI30, IGF2R, IGFBP7, ILF3, IMPDH2, IPO5, IPO7, IQGAP1, ITPA, KIF5B, KLC1, KPNA3, L1CAM, LAMA4, LAMB1, LAMP1, LAP3, LDLR, LGALS1, LGALS3, LIF, LIPA, LMNA, LMNB1, LPP, LTA4H, MAD2L1, MAN2B1, MANF, MAP1B, MAPK1, MAPK3, MAT2B, MCAM, MCM3, MCM4, MCM5, MCM6, MCM7, MET, MFGE8, MIF, MLANA, MPI, MPRIP, MSN, MVP, MYH10, MYH9, NAGA, NAGLU, NAP1L1, NASP, NCALD, NDRG1, NIT2, NME1, NONO, NRCAM, NRP2, NUCLEOLIN, NUDT5, OAT, OLA1, P4HB, PABPC1, PAFAH1B1, PAFAH1B2, PAICS, PAPLN, PARK7, PCBP1, PDCD6, PDIA4, PDIA6, PEBP1, PFKM, PGAM1, PGD, PGK1, PGK2, PGM1, PGP, PHGDH, PLAA, PLEC, PLOD1, PLOD3, PLS3, PLTP, PMM2, PNP, PPID, PPIH, PPP1CA, PPP1CB, PPP2CA, PPP2R2A, PPP3CA, PPT1, PRCP, PRDX6, PRELP, PRKAR1A, PROCR, PROS1, PSMA4, PSMA6, PSMA7, PSMB4, PSMC1, PSMD13, PSMD2, PSMD3, PSMD4, PSMD8, PSMD9, PTBP1, PTGDS, PTPN11, PTS, PURB, PYGM, QDPR, RAB11B, RAB1B, RAD23B, RAN, RANGAP1, RBBP4, RBBP7, RBM3, RBM8A, RCC2, RDX, RHOA, RNH1, RPL10, RPL10A, RPL12, RPL30, RPL34, RPL6, RPL7, RPLP1, RPS10, RPS15A, RPS2, RPS21, RPS3, RPS4X, RPS6, RTN4, RUVBL1, RUVBL2, S100A11, SAE1, SDF4, SDHA, SELENBP1, SERPINB6, SERPINE2, SERPINF1, SF3B1, SFN, SGSH, SGTA, SH3GL1, SHMT1, SHMT2, SIL1, SIRPA, SKP1, SLC25A5, SLC3A2, SND1, SNRPA, SNRPD3, SNRPE, SNX1, SNX12, SNX3, SORBS1, SORD, SPARC, SPP1, SPTBN1, SRI, SRRM1, SRRT, SRSF1, ST13, ST3GAL6, STUB1, SULF2, SYNGR1, SYNPO, TCEA1, TFRC, THBS1, TIMP1, TIMP2, TMOD3, TPM1, TPP1, TRIM28, TSN, TUFM, TWF1, TWF2, TXN, TYRP1, UBA1, UBE2D3, UBE2L3, UBE2N, UBE2V1, UBE2V2, UCHL1, UCHL3, VDAC1, VPS26A, VPS26B, VPS28, VPS4A, WDR77, XPO1, YBX1, YKT6, YWHAZ, ZYX

Column: 41598_2024_51427_MOESM2_ESM.xlsx-16_shMfn1_TMZ_Jensen_Enrichr-Unnamed_14
Caption: DMSO and shMfn1 TMZ cells, respectively, detected in three replicates per condition (Supplementary Dataset **S1**)  Supplementary Dataset S1
Genes (413): AACS, ACAT2, ACO1, ACO2, ACP6, ACTG1, ACTN1, ACTN4, AGA, AGRN, AHSA1, AK2, AKR1B1, ALB, ALDH2, AP1B1, AP2A1, AP2A2, AP2B1, AP2M1, APEH, APOE, APP, ARFIP1, ARHGAP1, ARL3, ARPC2, ARPC4, ARSB, ASL, ASS1, ATIC, ATP1A1, ATP1B3, ATP5PO, ATP6AP2, ATP6V0D1, ATP6V1B2, ATP6V1C1, ATXN2L, B2M, BAG6, BIN1, BLVRA, BMP1, BZW1, BZW2, CA14, CALR, CAND1, CANX, CAPG, CAPN2, CAPZB, CASP3, CASP8, CBX1, CCL5, CCT5, CD44, CD9, CDC42, CDH2, CDK2, CFL2, CIAPIN1, CLIC1, CLSTN1, CLTB, CLTC, CNBP, CNDP2, CNN3, COPE, COPG2, COPS4, COPS7A, COPZ1, CORO1B, CORO1C, CP, CPE, CRMP1, CSE1L, CSF1, CST3, CTNNA1, CTNNB1, CTPS1, CTSB, CTSZ, CUL4B, CXCL1, CYCS, DCPS, DCTN1, DCXR, DDB1, DDX39A, DLD, DNAJA1, DNAJA2, DNM1, DNM2, DPYSL2, DSTN, DYNLL1, DYNLRB1, EEF1A1, EEF1A2, EFTUD2, EHD1, EIF3C, EIF3E, EIF3I, EIF4E, ELAVL1, ENG, ENO1, ENO2, ENO3, ENPP5, EPHX1, EPN2, ERC1, ERP44, ESD, ETFA, EZR, FAT1, FBLN1, FBLN5, FLNA, FLNB, FLNC, FN1, GAA, GART, GLG1, GMPS, GNAI2, GNS, GOT2, GPNMB, GRB2, GSR, GUSB, H4C1, HDGF, HEXA, HK1, HK2, HK3, HMGB1, HMGB2, HNRNPA1, HNRNPA2B1, HNRNPAB, HNRNPC, HNRNPF, HNRNPK, HNRNPL, HNRNPR, HNRNPU, HSD17B4, HSP90B1, HSPA2, HSPA4, HSPD1, HSPE1, HSPG2, HYOU1, IDE, IDH2, IFI30, IGF2R, IGFBP7, ILF2, IPO5, IPO7, IQGAP1, KCTD12, KHSRP, KIF5B, KLC1, KPNA4, KRT7, KTN1, L1CAM, LAMA4, LAMB1, LAMC1, LAMP1, LAMP2, LAP3, LCP1, LDHA, LDLR, LGALS1, LGALS3, LIF, LIMA1, LIPA, LMNB1, LPP, MAD2L1, MAGOH, MAP4, MAPK3, MAPRE1, MARCKS, MCAM, MCM3, MCM4, MCM5, MCM6, MFGE8, MGAT5, MIF, MLANA, MPI, MPRIP, MRI1, MSN, MYH10, MYH9, NAGA, NAGLU, NAP1L1, NAP1L4, NAPG, NCALD, NEO1, NES, NME1, NPEPPS, NRCAM, NSFL1C, NUDT5, OAT, OLA1, P4HB, PABPC1, PAFAH1B1, PAICS, PARK7, PCBP2, PCOLCE, PDIA4, PDIA6, PDLIM5, PEBP1, PFKM, PFN1, PGD, PGK1, PGM1, PHGDH, PLAA, PLBD2, PLEC, PLIN3, PLOD1, PLOD2, PLOD3, PPA1, PPIA, PPP1CA, PPP2CA, PPP2R1A, PPP3CA, PPT2, PRDX4, PRDX6, PRELP, PREP, PROS1, PRPF19, PRSS1, PSMA1, PSMA4, PSMA7, PSMB1, PSMB2, PSMB4, PSMB7, PSMC2, PSMD1, PSMD3, PSMD8, PSMD9, PTBP1, PTGDS, PTPN11, PTS, PURA, PYGM, QSOX1, RAB11B, RAB7A, RAC1, RAD23B, RAN, RANGAP1, RAP1B, RBBP4, RBM3, RDX, RHOA, RPL10A, RPL11, RPL12, RPL15, RPL3, RPL30, RPL34, RPL35A, RPL6, RPLP0, RPLP1, RPS12, RPS13, RPS14, RPS19, RPS2, RPS21, RPS23, RPS27A, RPS4X, RPS5, RTN4, RUVBL1, S100A11, SDC4, SDCBP, SDF4, SELENBP1, SERPINB6, SERPINE2, SERPINF1, SERPINH1, SF3B1, SGSH, SGTA, SHMT1, SHMT2, SIL1, SIRPA, SKP1, SLC3A2, SNCA, SNF8, SNRPA, SNRPA1, SNRPD3, SNRPE, SNX1, SNX2, SNX5, SOD1, SOD3, SORBS1, SORT1, SPARCL1, SPP1, SPTAN1, SPTBN1, SRI, SRM, SRRM1, SRRT, SRSF1, STUB1, STX7, SUGT1, SYNGR1, SYNPO, TALDO1, TBCD, TCP1, TF, TFG, TFRC, THBS1, THOP1, TMPO, TPD52L2, TPM1, TPT1, TRIM28, TSN, TUBA1C, TUBB3, TUFM, TWF1, TXN, TXNRD1, TYRP1, UBE2D3, UBE2V1, UBE2V2, UCHL1, UCHL3, UCHL5, UGP2, VCL, VDAC1, VPS26B, VPS35, VPS4A, YBX1, YKT6, YWHAB

Column: 41598_2024_51427_MOESM2_ESM.xlsx-16_shMfn1_TMZ_Jensen_Enrichr-Unnamed_15
Caption: DMSO and shMfn1 TMZ cells, respectively, detected in three replicates per condition (Supplementary Dataset **S1**)  Supplementary Dataset S1
Genes (383): AACS, ACLY, ACO1, ACP1, ACTG1, ACTG2, ACTN4, ACTR1B, AGRN, AIFM1, AIMP1, AK2, AK3, AKR1A1, AKR1B1, ALB, ALDOA, ANP32B, ANXA6, AP1G1, AP1M1, AP2A1, AP2A2, AP2B1, AP2M1, AP2S1, APEH, APEX1, APOE, ARCN1, ARFIP1, ARHGAP1, ARHGDIA, ARPC1A, ARPC4, ARPC5, ASNS, ASS1, ATIC, ATP1A1, ATP5MF, ATP5PO, ATP6AP2, ATP6V0D1, ATP6V1B2, ATP6V1D, ATP6V1E1, B2M, BCL2L13, BLVRA, BUB3, BZW2, C2, CA14, CA6, CALD1, CALR, CANX, CAPG, CASP3, CASP8, CCL5, CCT4, CD109, CD44, CD81, CD9, CDC42, CDH2, CDK2, CFL1, CFL2, CIAPIN1, CKAP5, CLSTN1, CLTB, CLTC, CNBP, CNDP2, CNN2, CNN3, COPE, COPG1, COPS8, COPZ1, CORO1C, COX6B1, CP, CRK, CS, CSAD, CSF1, CST6, CTNNB1, CTPS1, CTSB, CTTN, CUL4A, CXCL1, CXCL10, CYB5R3, DAG1, DBI, DCPS, DDB1, DDX39B, DLD, DNM1L, DNM2, DNPEP, DPYSL2, DPYSL3, DYNLL1, DYNLL2, EEF1A1, EEF2, EHD1, EHD4, EIF2S1, EIF3D, EIF3F, EIF4E, ELAVL1, ENG, ENO1, ENO2, ENO3, ENPP2, EPHX1, EPN2, ERAP1, ERC1, ETFB, EZR, FBLN1, FLNA, FLNB, FLNC, FN1, G3BP1, GANAB, GAPDH, GDI2, GLG1, GLO1, GM2A, GNAI2, GNS, GOT2, GPC1, GRB2, GSR, HADH, HADHB, HARS2, HDGF, HEXA, HGS, HINT1, HK1, HK3, HMCN1, HMGB1, HMGB2, HMOX1, HNRNPA1, HNRNPR, HNRNPU, HSD17B4, HSP90B1, HSPA13, HSPA2, HSPD1, HSPG2, HYOU1, IDE, IDH2, IFI30, IGF2R, ILF2, IPO5, KIF5B, KPNA3, KRT7, L1CAM, LAMB1, LAMP1, LAMP2, LASP1, LCP1, LDHA, LDHB, LGALS1, LGALS3, LGMN, LMAN2, LMNB1, MAD2L1, MAP4, MAPK3, MAPK9, MCM2, MCM3, MCM4, MCM5, MCM6, MET, MGAT5, MIF, MINPP1, MPRIP, MRI1, MSN, MYH10, MYL6, NAA25, NAGA, NAGLU, NAP1L4, NAPG, NCALD, NCSTN, NDRG1, NEO1, NES, NIF3L1, NPEPPS, NRCAM, NUDT5, OLA1, OXCT1, P4HB, PABPC1, PAFAH1B1, PAICS, PARK7, PCMT1, PCOLCE, PDCD6, PDIA4, PDIA6, PEPD, PFKL, PFKM, PFKP, PFN1, PGD, PGK1, PGK2, PGM1, PICALM, PLAU, PLOD1, PLOD2, PLOD3, PMM2, PNP, PPA1, PPP1CA, PPP1CB, PPP2CA, PPP2R1A, PPP3CA, PRDX6, PRELP, PREP, PROS1, PRPF19, PRSS1, PSMA6, PSMA7, PSMB3, PSMB5, PSMC1, PSMC2, PSMC5, PSMD1, PSMD4, PSMD6, PSMD8, PTBP1, PTPN11, PTS, PUF60, PURA, PYGM, RAB10, RAB11B, RAB7A, RAC1, RANGAP1, RBBP4, RBBP7, RBM3, RDX, RENBP, RHOA, RNH1, RPL10A, RPL12, RPL18A, RPL6, RPLP0, RPS10, RPS14, RPS16, RPS19, RPS3, RPS6, RPSA, RTN4, RUVBL2, S100A10, SDCBP, SDF4, SDHA, SELENBP1, SERPINH1, SF3B1, SGSH, SH3GL1, SHMT1, SKP1, SLC25A5, SNCA, SNRPA, SNRPA1, SNRPD3, SNRPE, SNX2, SNX3, SNX6, SOD1, SOD2, SOD3, SORT1, SPR, SPTAN1, SPTBN1, SRI, SRM, SRRM1, SRRT, ST3GAL1, SYNGR1, SYNPO, TALDO1, TBCA, TCEA1, TES, TF, TFG, THBS1, TIMP1, TIMP2, TLN1, TLN2, TPT1, TRIM28, TRNT1, TUBA4A, TUBB3, TWF2, TXN, TXNDC17, TYRP1, U2AF2, UBE2L3, UBE2V1, UCHL1, UCHL3, UCHL5, VCL, VDAC1, VPS26A, VPS28, VPS35, VPS4A, WASF2, XPO1, YBX1, YWHAG, YWHAH

Column: 41598_2024_51427_MOESM2_ESM.xlsx-16_shMfn1_TMZ_Jensen_Enrichr-Unnamed_16
Caption: DMSO and shMfn1 TMZ cells, respectively, detected in three replicates per condition (Supplementary Dataset **S1**)  Supplementary Dataset S1
Genes (376): AAK1, ACAT2, ACO1, ACO2, ACP1, ACP6, ACTG1, ACTN4, ACTR1B, ADH5, ADH7, AEBP1, AGRN, AGT, AIFM1, AIMP1, AK3, ALB, ANP32B, ANXA6, AP1G1, AP1M1, AP2A1, AP2A2, AP2B1, AP2M1, AP2S1, APEH, APOE, ARCN1, ARFIP1, ARPC1A, ARPC2, ARPC3, ARSB, ATIC, ATOX1, ATP1A1, ATP5MF, ATP6V0D1, ATP6V1B2, ATP6V1C1, ATP6V1E1, B2M, BAG6, BAX, BCL2L13, BMP1, BZW2, CA14, CALR, CAPN2, CAPZA2, CASP3, CASP8, CBR3, CCL5, CD44, CD81, CDC42, CDH2, CDK2, CFL1, CKAP5, CLSTN1, CLTB, CLTC, CNDP2, COPS5, COPZ1, CORO1C, COX6B1, CRELD2, CSAD, CSE1L, CST3, CTNNB1, CTSB, CTTN, CUL4B, CXCL10, CYB5R3, DAG1, DBI, DCPS, DCTN3, DKK3, DLD, DNM1, DNM1L, DNM2, DPP3, DPYSL2, DPYSL3, DRG1, DYNLL1, DYNLL2, EEF1A1, EEF1E1, EFHD2, EFTUD2, EHD3, EIF2A, EIF2S2, EIF3A, EIF3B, EIF3C, EIF3D, EIF4E, EIF4G1, EIF6, ELAVL1, ENAH, ENG, ENO1, ENO2, ENO3, ENPP2, EPN2, ERAP1, ETFA, ETFB, EZR, FAH, FBLN1, FLNB, GANAB, GAPDH, GBP2, GDI2, GNAI2, GNB1, GSPT1, GUSB, H4C1, HADH, HADHB, HGS, HK1, HK2, HK3, HMGB1, HMOX1, HNRNPA2B1, HNRNPK, HNRNPU, HSD17B4, HSP90B1, HSPA13, HSPA2, HSPD1, IDE, IDH3A, IGF2R, IGFBP7, ILF3, IPO5, IPO7, ITPA, KIF5B, KPNB1, KTN1, LAMB1, LAMC1, LAMP1, LAMP2, LAP3, LCP1, LDHA, LDHB, LDLR, LGALS1, LGALS3, LGMN, LIMA1, LIPA, LMAN2, LMNB1, LPP, LRRFIP1, LTA4H, MAD2L1, MAGOH, MAN2B1, MAP1B, MAPK1, MAPK3, MAPK9, MAT2A, MCM2, MCM5, MCM6, MIF, MINPP1, MLANA, MPRIP, MSN, MTHFD1, MYH9, MYL6, NAA15, NAGLU, NASP, NCALD, NCSTN, NDRG1, NEO1, NMT1, NRAS, NRCAM, NRDC, NUDT5, NUP93, PABPC1, PAFAH1B1, PCMT1, PCOLCE, PDIA6, PDLIM1, PDLIM5, PEBP1, PEPD, PFAS, PFKL, PFKM, PGD, PGK1, PGK2, PHGDH, PKM, PLAU, PLEC, PLOD1, PLOD2, PLS1, PPA1, PPIA, PPIB, PPP1CB, PPP2R1A, PPP3CA, PRDX4, PRDX5, PRDX6, PRELP, PRKG1, PROCR, PRPF19, PSAP, PSMA1, PSMA7, PSMB3, PSMB4, PSMC3, PSMC5, PSMD1, PSMD4, PSMD5, PSMD6, PSMD7, PSMD8, PSMD9, PTS, PUF60, PURA, PYGM, QDPR, QSOX1, RAB11B, RAB1B, RAB7A, RAC1, RANGAP1, RAP2B, RBM3, RCN1, RENBP, RHOA, RNH1, RPL11, RPL18, RPL18A, RPL3, RPL34, RPL35A, RPL38, RPL6, RPL7, RPLP0, RPLP1, RPS13, RPS14, RPS17, RPS2, RPS27A, RPS3, RPS4X, RPSA, RTN4, RUVBL1, RUVBL2, S100A10, S100A11, SCLY, SCPEP1, SCRN1, SDCBP, SDF2, SDF4, SERPINB6, SERPINH1, SF3B1, SFN, SFPQ, SH3GL1, SIL1, SIRPA, SLC25A5, SLC3A2, SMPD1, SNCA, SND1, SNRPA1, SNRPD2, SNRPD3, SNX1, SNX12, SNX3, SOD1, SORBS1, SORD, SPP1, SPTAN1, SRI, SRRM1, SRSF1, SSRP1, STIP1, STRN3, SUGT1, SYNCRIP, SYNPO, TALDO1, TCP1, TES, TF, TFG, TFRC, THBS1, THOP1, TIMP1, TLN1, TNPO1, TPP2, TPT1, TRIM28, TSN, TUBA1C, TUBA4A, TUBB3, TWF1, TXN, U2AF2, UBA1, UBE2L3, UBE2N, UCHL1, UCHL3, UGP2, VCL, VPS26A, VPS35, YBX1, YWHAB, YWHAG, ZYX

Column: 41598_2024_51427_MOESM2_ESM.xlsx-16_shMfn1_TMZ_Jensen_Enrichr-Unnamed_17
Caption: DMSO and shMfn1 TMZ cells, respectively, detected in three replicates per condition (Supplementary Dataset **S1**)  Supplementary Dataset S1
Genes (333): AAK1, ABI1, ACP1, ACTG1, ACTG2, ACTR1A, ACTR1B, ADAMTS1, ADH5, AIFM1, AK3, ALB, ALDH9A1, ALDOA, ALDOC, ANXA6, AP1G1, AP2A1, AP2A2, AP2S1, APEH, APEX1, APOE, ARHGAP1, ARHGDIA, ARHGDIB, ARPC3, ASS1, ATIC, ATP5MF, ATP5PO, ATP6V0D1, ATP6V1E1, ATXN2L, B2M, BAG6, BCL2L13, BIN1, BLMH, BMP1, BTD, BUB3, C2, CA6, CALD1, CALR, CANX, CAPG, CAPN2, CAPZA1, CAPZB, CASP3, CASP8, CCL5, CCT6B, CD44, CD9, CDC42, CDH2, CDK2, CDV3, CKAP5, CLIC1, CLSTN1, CLTB, CNN2, CNN3, COPZ1, CORO1C, CP, CPE, CS, CST3, CTNNA1, CTNNB1, CTPS1, CTSD, CTTN, CXCL10, CYB5R3, CYCS, DAG1, DCXR, DDX39A, DDX39B, DLD, DNAJA1, DNM1, DNM1L, DNM2, DPP7, DPYSL2, DPYSL3, DYNC1LI1, EEF1A1, EEF2, EHD1, EIF2S1, EIF3A, EIF3B, EIF3D, EIF4E, ELAVL1, EML2, ENG, ENO1, ENO2, ENPP2, EZR, FAH, FBLN5, FKBP4, FLNA, FLNB, GALK1, GLG1, GM2A, GNAI2, GNAS, GNPDA1, GPNMB, GUSB, H4C1, HINT1, HK1, HK2, HK3, HMOX1, HNRNPA1, HNRNPH1, HNRNPL, HNRNPR, HNRNPU, HSPD1, HSPG2, HSPH1, HYAL1, IDE, IDH3A, IGF2R, IGFBP7, ILF2, IPO5, IPO7, IPO9, ITPA, KHSRP, KIF5B, KPNA2, L1CAM, LAMC1, LAMP1, LAMP2, LASP1, LCP1, LDHA, LDLR, LGALS3, LGMN, LIMA1, LIPA, LMNA, LMNB1, MAGOH, MANF, MAP4, MAPK1, MAPK3, MARCKS, MCM2, MCM6, ME1, MFGE8, MGAT5, MINPP1, MLANA, MPRIP, MSN, MTHFD1, MYH10, MYH9, MYL6, NAA15, NAA25, NACA, NASP, NCALD, NDRG1, NEO1, NPEPPS, NRAS, NRDC, NSF, NUCB1, OTUB1, P4HB, PAFAH1B1, PDIA4, PDIA6, PDLIM1, PDLIM5, PEPD, PFAS, PFN1, PGD, PGK1, PGK2, PGM1, PICALM, PKM, PLAU, PLEC, PLOD1, PLS1, PMM2, PNP, PPA1, PPIA, PPP1CA, PPP1R7, PPP2CA, PPP2R1A, PPP3CA, PRDX3, PRDX5, PRDX6, PRKG1, PROCR, PRPF19, PSAP, PSMA6, PSMA7, PSMB2, PSMB3, PSMB6, PSMC4, PSMC5, PSMC6, PSMD1, PSMD4, PSMD6, PSMD7, PSMD8, PTBP1, PTS, QSOX1, RAB10, RAB11B, RAB7A, RAC1, RAN, RANGAP1, RAP2B, RBBP4, RBBP7, RBM3, RHOA, RPL10A, RPL11, RPL18, RPL3, RPL34, RPL6, RPL7, RPS10, RPS11, RPS14, RPS16, RPS17, RPS19, RPS3, RPS4X, RUVBL1, RUVBL2, SCP2, SDCBP, SDF2, SDF4, SDHA, SERPINB6, SF3B1, SFN, SGSH, SIRPA, SKP1, SNCA, SND1, SNF8, SNRPA, SNX2, SNX5, SOD1, SPTBN1, SRI, SRM, SRRM1, STIP1, STUB1, SYNCRIP, SYNGR1, TBCA, TCEA1, TES, TF, TFG, TFRC, THBS1, TIMP1, TIMP2, TMPO, TPP1, TRIM28, TSNAX, TUBA1C, TUBA4A, TUBB2A, TUBB3, TUBB6, TUFM, TXN, UBE2L3, UCHL1, UCHL5, UGGT1, VAPA, VCL, VPS35, VPS4A, XPO1, YBX1, YWHAH, YWHAZ, ZYX

Column: 41598_2024_51427_MOESM2_ESM.xlsx-16_shMfn1_TMZ_Jensen_Enrichr-Unnamed_18
Caption: DMSO and shMfn1 TMZ cells, respectively, detected in three replicates per condition (Supplementary Dataset **S1**)  Supplementary Dataset S1
Genes (325): AACS, AAK1, ABI1, ACO1, ACP1, ACTG1, ADSL, AGT, AIMP2, AKR1B1, AKR1B10, ALB, ALDH2, ANGPTL2, ANXA5, AP1G1, AP2A1, AP2A2, AP2B1, AP2M1, AP2S1, APEH, APEX1, APOD, APOE, APRT, ARCN1, ARHGDIA, ARHGDIB, ARPC5L, ARSA, ARSB, ASS1, ATIC, ATP5MF, ATP6V0D1, ATP6V1B2, B2M, BAG6, BAX, BZW2, CA6, CALD1, CALR, CAPN2, CAPZA2, CAPZB, CASP3, CASP8, CBR3, CCL5, CCT7, CD44, CD9, CDC42, CDH2, CDK2, CFL1, CFL2, CLIC1, CNN3, COL1A1, COL5A1, COPE, COPS3, COPZ1, COX6B1, CS, CSAD, CST3, CTSB, CTSD, CTTN, CYB5R3, CYCS, DAG1, DBNL, DCPS, DLD, DNM1, DNM1L, DNM2, DPP7, DPYSL2, DYNC1LI1, DYNLL1, EEF1G, EFTUD2, EHD3, EHD4, EIF2A, EIF2S1, EIF3A, EIF3B, EIF4B, EIF4E, EIF6, ELAVL1, ENAH, ENG, ENO1, ENO3, ENPP2, EPN2, ERC1, ETFA, EWSR1, FBLN1, FBLN5, FKBP1A, FLNB, FLNC, G3BP1, GALK1, GANAB, GM2A, GMDS, GMPS, GNPDA1, GNS, GPC1, GRB2, H4C1, HADH, HINT1, HK1, HMCN1, HMGB1, HMGB2, HMOX1, HNRNPA1, HNRNPH1, HNRNPR, HNRNPU, HPRT1, HSP90B1, HSPA1A, HSPA8, HSPD1, HSPE1, HSPG2, HSPH1, HYAL1, HYOU1, IGF2R, IMPA1, IMPDH2, IPO5, IPO9, IQGAP1, KIF5B, KPNA3, KPNA4, KPNB1, KTN1, LAMP1, LAMP2, LAP3, LCP1, LDHA, LDHB, LDLR, LGALS1, LGALS3, LGMN, LMNA, LMNB1, LTA4H, MAD2L1, MAGOH, MAPK1, MAPK3, MAT2A, MCM2, MCM3, MCM4, ME1, MET, MLANA, MTHFD1, MYH9, NAA15, NAMPT, NASP, NCALD, NCSTN, NDRG1, NEO1, NMT1, NPEPPS, NPLOC4, NRCAM, NUCLEOLIN, NUDT21, P4HB, PAFAH1B1, PCBP1, PCMT1, PDIA4, PDIA6, PDLIM1, PDLIM5, PFKM, PGK1, PGK2, PGLS, PGM2, PHGDH, PICALM, PKM, PLAU, PLS3, PNP, PPA1, PPIC, PPP1CB, PPP2R1A, PPP3CA, PPT2, PRDX1, PRDX3, PRDX5, PRKG1, PSMA2, PSMA7, PSMB3, PSMB4, PSMC6, PSMD1, PSMD5, PSMD7, PSMD9, PTBP1, PTGDS, PTS, PURA, PURB, QSOX1, RAB10, RAB11B, RAB7A, RAC1, RAP1B, RHOA, RPL10A, RPL15, RPL18, RPL34, RPL36A, RPL6, RPL7, RPS13, RPS14, RPS16, RPS27A, RPS3, RPS4X, RUVBL1, SCP2, SCRN1, SDCBP, SDF4, SELENBP1, SERPINB6, SERPINE2, SFN, SFPQ, SGSH, SH3BGRL3, SIL1, SKP1, SLC3A2, SMPD1, SNCA, SNRPA, SNRPD2, SNRPD3, SNRPE, SNX1, SNX3, SNX5, SOD1, SPR, SPTAN1, SPTBN1, SRI, SSRP1, ST3GAL1, STIP1, STRN3, STUB1, SYNGR1, SYNPO, TCEA1, TCP1, TF, TFRC, THBS1, TIMP1, TIMP2, TLN2, TMPO, TNPO1, TNPO2, TPD52, TPT1, TRNT1, TSN, TUBA4A, TUBB2A, TUBB3, TXN, U2AF2, UCHL1, UCHL3, UGP2, VDAC1, VPS35, WASF2, WDR77, XPO1, XRCC5, YKT6, YWHAG, YWHAZ
